Paper: PMC11776085
Gene lists read by software from the paper's tables and supplementary files (Rummagene). Names were converted to human gene symbols, whatever the organism studied; row order is not kept.

Column: mmc1.xlsx-AllPreSpecLists-Gene_Name
Genes (90): ADCY3 AMFR ASAH1 ATOSB ATP11C ATXN1 CD3D CD59 CDR2 CMAS CXCL8 DGKA EDNRB ERBB3 FGFR1 FOS FOSB FOSL1 FOSL2 FZD3 GBP1 GZMA IFI16 IFI27 IFI27L1 IFI27L2 IFI30 IFI35 IFI44 IFI44L IFI6 IFIH1 IFIT1 IFIT1B IFIT2 IFIT3 IFIT5 IFITM1 IFITM2 IFITM3 IFITM5 IFNB1 IGLL1 IL1A IL1B IL6 IRF2 IRF7 IRF8 JCHAIN JUN JUNB JUND MAF MAG MARCKS MATR3 MBP MX1 MX2 NAGA NFKB1 NFKB2 OAS1 OAS2 OAS3 OASL PMP22 PSMA4 PSMA6 PSME1 PTGS1 PTGS2 PTP4A3 RAPH1 REL RELA RELB RPL17 RPL24 RPL5 RPL9 SCAPER SLC4A1 TAGLN2 TENT5A TIMP1 TLR7 TNF UGT8

Column: mmc1.xlsx-Biom10-Gene_Name
Genes (9): ATXN1 EDNRB ERBB3 FGFR1 FZD3 MAG MBP PMP22 UGT8

Column: mmc1.xlsx-Redei_20Genelist-Gene_Name
Genes (19): ADCY3 AMFR ASAH1 ATOSB ATP11C CD59 CDR2 CMAS DGKA MAF MARCKS NAGA PSME1 PTP4A3 RAPH1 SCAPER SLC4A1 TENT5A TLR7

Column: mmc1.xlsx-Guilloux_13Geneslist-Gene_Name
Genes (12): CD3D GZMA IFITM3 MATR3 PSMA4 PSMA6 RPL17 RPL24 RPL5 RPL9 TAGLN2 TIMP1

Column: mmc1.xlsx-CTRA-Gene_Name
Genes (51): CXCL8 FOS FOSB FOSL1 FOSL2 GBP1 IFI16 IFI27 IFI27L1 IFI27L2 IFI30 IFI35 IFI44 IFI44L IFI6 IFIH1 IFIT1 IFIT1B IFIT2 IFIT3 IFIT5 IFITM1 IFITM2 IFITM3 IFITM5 IFNB1 IGLL1 IL1A IL1B IL6 IRF2 IRF7 IRF8 JCHAIN JUN JUNB JUND MX1 MX2 NFKB1 NFKB2 OAS1 OAS2 OAS3 OASL PTGS1 PTGS2 REL RELA RELB TNF
